Paper: PMC10661358
Gene lists read by software from the paper's tables and supplementary files (Rummagene). Names were converted to human gene symbols, whatever the organism studied; row order is not kept.

Column: mmc6.xlsx-Table_S3_MS_table_cohort_2_Hann-Gene_names
Caption: The second cohort (Hannover; **Table S5**)  Table S5. Protein quantification results from the DAC assay for cohort 2 (Hannover), related to Figure 3
Genes (529): A2M, AARS1, ABCE1, ACAA2, ACADVL, ACAT1, ACO2, ACOT9, ACSL1, ACTA2, ACTG1, ACTN1, ACTN4, ACTR1A, ACTR2, ACTR3, ADD3, ADH5, AGO1, AGO3, AGT, AHCY, AHNAK, AHSG, AK1, AKR1B1, ALB, ALDH2, ALDH3A1, ALDH6A1, ALDH9A1, ALDOC, AMBP, ANK1, ANXA1, ANXA11, ANXA3, ANXA6, ANXA7, AOC3, AP2M1, APOA1, APOA2, APOA4, APOB, APOC1, APOC3, APOE, APOH, APRT, ARF4, ARHGAP1, ARHGDIB, ARPC1B, ARPC2, ARPC3, ASPN, ATL3, ATP1A1, ATP2A2, ATP5F1C, ATP5MG, ATP5PO, ATP6V1A, ATP6V1B2, B2M, BCKDHB, BGN, BLVRA, BPIFB1, C1QA, C1QB, C1QC, C1S, C4B, C4BPA, C5, C6, C7, C9, CALD1, CAND1, CANX, CAP1, CAPN1, CAPN2, CAPZA1, CAPZA2, CAPZB, CAT, CAV1, CAVIN1, CAVIN2, CBR1, CCT3, CCT4, CCT6A, CCT7, CCT8, CD40LG, CD59, CD5L, CES1, CFB, CHMP2A, CLIC1, CLIC4, CLTC, CLU, CMA1, CNDP2, CNP, COL14A1, COL1A1, COL1A2, COL3A1, COL4A1, COL4A2, COL6A1, COL6A2, COL6A3, COPA, COPB1, COPB2, CORO1A, CORO1C, COTL1, COXFA4, CP, CPA3, CPN2, CRIP1, CRIP2, CRP, CRYZ, CS, CSTB, CTNNB1, CTSB, CTSC, CTSG, CYB5R1, CYB5R3, CYBB, DARS1, DBT, DCN, DDB1, DDOST, DDX1, DDX17, DDX6, DHX15, DHX9, DLST, DNPEP, DPYSL2, DPYSL3, DST, DYNC1H1, ECH1, EEF1G, EEF2, EFEMP1, EHD2, EHD4, EIF3F, EIF3I, EIF3L, EIF4A1, EIF4A2, ELAVL1, ENO1, EPB41L2, EPB42, EPHX1, EPRS1, ESD, EWSR1, F13A1, F2, FABP5, FASN, FBL, FBLN1, FBN1, FBP1, FCGBP, FCGR3A, FERMT3, FGA, FHAD1, FHL1, FLNA, FLNC, FSCN1, FTH1, G6PD, GAA, GC, GDI1, GDI2, GFPT1, GLOD4, GMPR2, GNA11, GNB1, GNB2, GPX1, GRN, GSN, GSTM3, GUSB, H1-2, H3-7, HADH, HADHA, HADHB, HBA2, HBB, HBD, HDLBP, HINT1, HK1, HNRNPH1, HNRNPL, HP, HPR, HPX, HSD17B10, HSD17B11, HSD17B12, HSD17B4, HSP90AB1, HSPA6, HSPD1, HSPG2, HSPH1, HYOU1, IDH2, IFI16, IGK, IGL, ILF2, ILF3, ITIH1, ITIH2, KNG1, KRT1, KRT10, KRT14, KRT17, KRT18, KRT2, KRT5, KRT7, KRT72, KRT8, KRT85, KRT9, LAMB2, LAMC1, LASP1, LBP, LDHB, LGALS1, LGALS7, LIMS1, LMAN1, LMNA, LMOD1, LOC102724971, LTA4H, LTBP1, LUM, MACROH2A1, MAOA, MAOB, MDH2, MFAP4, MIF, MMRN1, MNDA, MPO, MTCH2, MTHFD1, MVP, MYH10, MYH11, MYH14, MYH9, MYL6, MYLK, MYO1B, MYO1C, MYOF, NAGK, NAPSA, NID1, NNT, NONO, NPC2, NPEPPS, NPM1, NSF, OGDH, OGN, ORM2, P4HB, PA2G4, PABPC1, PAFAH1B1, PALLD, PARVA, PARVB, PAWR, PCBP1, PDIA5, PDIA6, PDLIM7, PFKL, PFN1, PGAM1, PGD, PGLYRP2, PGM1, PGM2, PGM5, PHB2, PIGR, PLG, PLS3, POLR1C, POLR2A, POLR2E, POLR2H, POLR3A, PON1, POSTN, PPP2R1A, PRDX1, PRDX3, PRKDC, PRPF19, PRTN3, PSAP, PSMA3, PSMA5, PSMA6, PSMB1, PSMC2, PSMD14, PSMD3, PTBP1, PTGES3, PTPN6, PYGB, PYGL, PZP, RAB10, RAB11B, RAB14, RAB1A, RAB7A, RAC2, RACK1, RAN, RAP1A, RAP1B, RBBP7, RNH1, RO60, RPA1, RPA2, RPA3, RPL10, RPL10A, RPL11, RPL13, RPL14, RPL15, RPL18, RPL18A, RPL19, RPL21, RPL22, RPL23A, RPL27, RPL28, RPL30, RPL31, RPL32, RPL34, RPL35, RPL35A, RPL37A, RPL4, RPL5, RPL6, RPL7A, RPL8, RPL9, RPLP2, RPN1, RPN2, RPS11, RPS12, RPS13, RPS14, RPS16, RPS17, RPS18, RPS20, RPS21, RPS23, RPS24, RPS25, RPS3, RPS3A, RPS4X, RPS6, RPS7, RPS8, RPS9, RRAS, RTCB, RUVBL1, RUVBL2, S100A10, S100A4, S100A6, S100A8, S100A9, SAMHD1, SBDS, SEC23A, SELENOP, SERPINA1, SERPINA3, SERPINB5, SERPINB6, SERPINB9, SERPINC1, SERPIND1, SERPINF1, SERPING1, SERPINH1, SF3B3, SFPQ, SFTPB, SFTPC, SLC25A11, SLC25A3, SLC25A4, SLC25A5, SLC25A6, SLC4A1, SLC7A4, SND1, SNRPA, SNRPC, SNRPD1, SNRPD2, SNRPD3, SNRPF, SNX27, SOD2, SPCS2, SPCS3, SPTBN1, SSR4, STAT1, STAT3, STOM, STRAP, SUCLG1, SYNCRIP, TAGLN, TAGLN2, TALDO1, TBL2, TBXT, TCP1, TECR, TF, TGFBI, THBS1, TLN1, TMED10, TMSB4X, TMT1A, TOP1, TPM1, TRIM21, TTN, TUBA1B, TUBB1, TUBB2A, TUBB3, TUBB6, TUFM, TWF2, TXN, UBE2I, UBTF, UGDH, UGP2, UQCRC1, UQCRC2, VAPA, VARS1, VASP, VAT1, VDAC1, VDAC2, VDAC3, VPS26A, VTN, VWF, WARS1, WDFY1, WDR1, XRCC5, XRCC6, YWHAG, YWHAH, YWHAQ, YWHAZ, ZYX

Column: mmc7.xlsx-Table_S3_Hannover_longitudinal-Gene_names
Caption: follow-up visit (3.1 years mean time from first sampling with SD of 1.6 years) (**Tables S6**)  Table S6. Protein quantification results from the DAC assay for the longitudinal cohort (Hannover), related to Figure 3
Genes (635): A1BG, A2M, AARS1, ABHD14B, ACAA2, ACADVL, ACAT1, ACO2, ACTB, ACTG1, ACTN1, ACTN4, ACTR2, ACTR3, ADH5, AFM, AGER, AGR2, AGR3, AGRN, AGT, AHCY, AHNAK, AHSG, AKR1A1, AKR1B1, ALDH1A1, ALDH2, ALDH9A1, ALDOA, AMBP, ANXA1, ANXA11, ANXA3, ANXA4, ANXA5, ANXA6, AOC3, AP2M1, APCS, APOA1, APOA2, APOA4, APOB, APOC3, APOD, APOE, APOH, APOM, APRT, ARCN1, ARF4, ARHGAP1, ARHGAP6, ARHGDIA, ARHGDIB, ARPC1B, ARPC2, ASPN, ATP1A1, ATP2A2, ATP5F1A, ATP5F1B, ATP5F1C, ATP5MG, ATP5PO, ATP6V1B2, B2M, BCAM, BCAP31, BGN, BLVRA, BLVRB, BPIFB1, BST2, C1QA, C1QB, C1QC, C1R, C3, C4A, C4B, C4BPA, C5, C7, C9, CA1, CA2, CA4, CALD1, CALR, CALU, CAND1, CANX, CAP1, CAPG, CAPN1, CAPN2, CAPS, CAPZA1, CAPZA2, CAPZB, CAT, CAV1, CAVIN1, CAVIN2, CBR1, CCT3, CCT5, CCT6A, CCT7, CCT8, CD44, CD59, CD5L, CDSN, CES1, CFB, CFH, CFHR1, CFL1, CHMP2A, CHMP4B, CHTOP, CKB, CLIC1, CLIC4, CLTC, CLU, CNDP2, CNN1, CNN2, COL14A1, COL18A1, COL1A1, COL1A2, COL4A1, COL4A2, COL4A4, COL6A1, COL6A2, COL6A3, COPA, COPB1, COPB2, COPG1, CORO1A, CORO1B, CORO1C, CP, CPA3, CPNE3, CRIP1, CRIP2, CRYZ, CSRP1, CSTB, CTNNB1, CTSB, CTSD, CTSG, CTSH, CYB5A, CYB5R3, CYBB, DARS1, DBNL, DCD, DCN, DDAH1, DDAH2, DDOST, DDX1, DDX17, DECR1, DES, DHX9, DPYSL2, DPYSL3, DSC1, DSG1, DSP, DSTN, DYNC1H1, ECHS1, EEF1D, EEF1G, EEF2, EFEMP1, EHD1, EHD2, EHD4, EIF3B, EIF3I, EIF4A1, ELANE, ELN, ELOC, EMILIN1, ENO1, EPHX1, EPRS1, ERLIN2, ESD, EWSR1, EZR, F12, F13A1, F2, FABP4, FABP5, FASN, FBL, FBLN1, FBLN5, FBN1, FBP1, FCGBP, FCN3, FERMT2, FERMT3, FGA, FGB, FGF2, FGG, FHL1, FLNA, FLNB, FLNC, FN1, FSCN1, FTL, G6PD, GALK1, GANAB, GAPDH, GC, GDI2, GLIPR2, GNAI2, GNB1, GPI, GPX1, GPX3, GRHPR, GRN, GSN, GSR, GSTK1, GSTM3, GSTP1, H1-0, H1-10, H1-2, H1-4, H1-5, H4C1, HADH, HADHA, HADHB, HARS1, HBA1, HBB, HBD, HINT1, HK1, HLA-A, HLA-B, HLA-DRB1, HNRNPA2B1, HNRNPA3, HNRNPC, HNRNPD, HNRNPH1, HNRNPH2, HNRNPK, HNRNPL, HNRNPU, HP, HPR, HPX, HRG, HSD17B10, HSD17B11, HSD17B12, HSD17B4, HSP90AA1, HSP90AB1, HSP90B1, HSPA4, HSPA5, HSPA8, HSPA9, HSPB1, HSPD1, HSPE1, HSPG2, HYOU1, ICAM1, IDH1, IDH2, IFI16, IGLL1, ILK, IQGAP1, ITGB1, ITIH1, ITIH2, ITIH4, KCTD12, KIF5B, KLKB1, KNG1, KRT1, KRT18, KRT78, KRT9, LAMA3, LAMA4, LAMA5, LAMB1, LAMB2, LAMB3, LAMC1, LAMC2, LAP3, LASP1, LCN2, LCP1, LDHA, LDHB, LGALS1, LGALS3, LIMS1, LMNA, LMNB1, LMNB2, LOC102724971, LPA, LPP, LTA4H, LTF, LUM, LXN, MACROH2A1, MACROH2A2, MAOA, MDH1, MDH2, MGP, MGST1, MIF, MPO, MRC1, MRPL47, MRPS7, MSN, MTPN, MUC5B, MVP, MYH10, MYH11, MYH14, MYH9, MYL6, MYL9, MYLK, MYO1B, MYO1C, MYOF, MZB1, NAMPT, NANS, NAPSA, NARS1, NID1, NID2, NONO, NOP56, NPC2, NPM1, NPNT, NUCLEOLIN, OGN, ORM1, ORM2, OTUB1, P4HB, PA2G4, PAFAH1B1, PALLD, PARK7, PARVA, PCBP1, PDCD6IP, PDIA3, PDIA4, PDIA6, PDLIM1, PDLIM3, PDLIM7, PEBP1, PF4, PFKL, PFN1, PGAM1, PGD, PGK1, PGM1, PGM5, PHB2, PHPT1, PIGR, PKM, PLA2G2A, PLEC, PLG, PLIN1, PLS3, PON1, POSTN, PPA1, PPBP, PPIA, PPIB, PPP2R1A, PRDX1, PRDX4, PRDX5, PRDX6, PRELP, PRKCSH, PRMT1, PRPF19, PSAP, PSMA4, PSMA5, PSMA6, PSMB3, PSMB5, PSMD4, PSME1, PTGES3, PTMA, PYGB, PYGL, RAB10, RAB14, RAB1A, RAB21, RAB7A, RAC2, RACK1, RAN, RBPJ, RECQL, RHOA, RHOG, RNASE3, RNH1, RNPEP, RNPS1, RO60, RPL10, RPL10A, RPL11, RPL12, RPL13, RPL14, RPL15, RPL18, RPL18A, RPL19, RPL21, RPL22, RPL23, RPL23A, RPL24, RPL27, RPL27A, RPL28, RPL3, RPL30, RPL32, RPL34, RPL35, RPL35A, RPL36, RPL37A, RPL4, RPL5, RPL6, RPL7, RPL7A, RPL8, RPL9, RPLP2, RPN1, RPN2, RPS11, RPS12, RPS13, RPS14, RPS15A, RPS18, RPS2, RPS20, RPS23, RPS25, RPS27, RPS28, RPS3, RPS3A, RPS6, RPS8, RPS9, RPSA, RRBP1, RTCB, S100A10, S100A11, S100A4, S100A6, S100A9, SAMHD1, SBSPON, SCGB3A1, SEC31A, SELENBP1, SERPINA1, SERPINA3, SERPINB1, SERPINB6, SERPINC1, SERPIND1, SERPINF1, SERPING1, SERPINH1, SFPQ, SFTPB, SFTPC, SH3BGRL, SH3BGRL3, SLC25A4, SLC25A5, SLC4A1, SND1, SNRPC, SNRPD1, SNRPD2, SNRPF, SOD1, SOD2, SOD3, SPCS3, SPTAN1, SPTBN1, SQOR, SRSF1, SRSF3, SRSF7, SSB, SSR4, STAT1, STIP1, STOM, STT3A, SUB1, SUN2, SYNCRIP, TAGLN, TAGLN2, TALDO1, TCP1, TECR, TF, TGFBI, TGM2, THBS1, THY1, TIMP3, TINAGL1, TKT, TLN1, TMSB4X, TMT1A, TNS1, TPI1, TPM1, TPM3, TPM4, TPP2, TPPP3, TRIM21, TTR, TUBA1A, TUBA1B, TUBB, TUBB1, TUBB4B, TUBB6, TUFM, TWF2, TXN, TXNDC5, U2AF1, UBA1, UBE2L3, UGDH, UGP2, UQCRC1, UQCRC2, UQCRQ, VASP, VAT1, VCL, VCP, VDAC1, VDAC2, VDAC3, VIM, VPS35, VTN, VWF, WARS1, WDR1, XRCC5, XRCC6, YWHAB, YWHAE, YWHAG, YWHAH, YWHAQ, YWHAZ, ZYX

Column: mmc9.xlsx-venn_result18821_NEW_SCORE_ANTI-proteins
Caption: diagram of individual and shared autoantigens in IPF and CTD-ILD across two cohorts (see **Table S8**)  Table S8. Protein loadings of the disease and cohort groups for the Venn Diagram in Figure 4C, related to Figure 4
Genes (413): AARS1, ABCE1, ACAA2, ACADVL, ACOT13, ACOT9, ACSL1, ACTR1A, ACTR3, ADD3, ADH1C, AGR2, AHNAK, AIFM1, AKR1B1, ALDH6A1, ALDH9A1, ANK1, ANXA11, ANXA3, ANXA7, AP1B1, AP1M1, AP2A1, AP2A2, AP2S1, APEH, APEX1, APMAP, APOA1, APOA4, APOC1, APOC3, APOE, APRT, ARPC1B, ARPC3, ARPC5, ASAH1, ATP1A1, ATP2A2, ATP5F1C, ATP5MG, ATP5PO, ATP6V1A, ATP6V1B2, BCKDHB, BIN2, BLVRA, BUB3, C1R, C4B, C7, C8B, CALD1, CAND1, CAT, CAVIN1, CBX1, CBX3, CCT3, CCT4, CCT7, CCT8, CD59, CD5L, CFHR1, CHCHD3, CHMP2A, CMA1, CNP, COL6A3, COMT, COPB2, COPZ1, CORO1B, COX7C, COXFA4, CPN2, CPNE3, CRP, CS, CTNNB1, CTSS, CTSZ, DBN1, DBT, DDB1, DDOST, DDX17, DDX6, DHX15, DLAT, DLST, DNAJA1, DNAJB11, DNM2, DNPEP, DPP7, DYNC1H1, DYNC1I2, ECH1, ECHS1, EEF1D, EFEMP1, EHD4, EIF3I, EIF3L, EML2, EML4, EPB41, EPB41L2, EPRS1, ERLIN2, ERP44, ESD, ETFA, EWSR1, F2, F5, FABP5, FBLN1, FBLN2, FCGBP, FCGR2C, FDPS, FERMT3, FGA, FHAD1, FLII, FLNC, G6PD, GART, GATD3, GBE1, GDI1, GLOD4, GMFG, GMPPA, GNA11, GNB2, GNPDA1, GP1BA, GP1BB, GP9, GPD1L, GPI, GPX1, GRB2, GRHPR, H1-2, H3-7, H3C1, H3C15, HADH, HADHA, HBA2, HDLBP, HEXB, HINT1, HK1, HNRNPA0, HNRNPH2, HP1BP3, HSD17B10, HSD17B11, HSD17B12, HSD17B4, HSDL2, HSPA12B, HSPD1, HSPH1, HYOU1, IARS2, IDH2, IFI16, ILF2, ILF3, IMPDH2, ITGA2B, ITGAM, ITGB1, KARS1, KCTD12, KHDRBS1, KLKB1, KNG1, KPNB1, KRT16, KRT17, KRT72, KRT85, LAMB2, LAMP1, LBP, LGALS7, LGMN, LIMS1, LMAN1, LMCD1, LMNB1, LMOD1, LPP, LRP1, LTBP1, MACROH2A1, MACROH2A2, MAOB, ME1, MFAP4, MGST1, MMRN1, MNDA, MPO, MTHFD1, MYH14, MYH9, MYL12A, MYL9, MYO1B, MYOF, NAGK, NARS1, NEXN, NID1, NNMT, NPC2, NPM1, NSF, PA2G4, PABPC1, PABPC4, PADI4, PAFAH1B1, PARP1, PARVA, PARVB, PAWR, PCNA, PDHB, PDIA5, PDLIM3, PDLIM7, PECAM1, PFKL, PFKM, PFKP, PGLS, PGM1, PGM2, PLCG2, PLEC, PLEK, POLR1C, POLR2A, POLR2E, POLR2H, PPA2, PPIL3, PPP2R1A, PRDX3, PREP, PRKAR2A, PRKCSH, PROS1, PRPF19, PRPF8, PRPS1, PRTN3, PSAP, PSMA2, PSMA5, PSMA6, PSMB1, PSMB2, PSMB4, PSMC2, PSMC4, PSMD1, PSMD14, PSMD3, PSMD6, PSME1, PTGES3, PTPN11, PTPN6, PTPRC, PYGL, PZP, RAB10, RAB1A, RAB7A, RAB8A, RALY, RARS1, RBBP9, RECQL, RO60, RPA1, RPA2, RPA3, RPL19, RPL21, RPL22, RPL23, RPL23A, RPL27, RPL29, RPL31, RPL32, RPL35, RPL8, RPLP1, RPLP2, RPN1, RPS12, RPS17, RPS21, RPS24, RPS25, RPS27L, RRAS, RRBP1, RSU1, RTCB, RUVBL1, RUVBL2, S100A2, S100A4, SBDS, SEC22B, SEC23A, SEC24C, SEC24D, SELENOP, SERPINA1, SERPINB6, SERPINB9, SERPIND1, SERPING1, SF3B3, SFN, SFPQ, SFTPB, SFTPC, SFXN3, SLC25A11, SLC25A3, SLC25A4, SLC25A5, SLC27A3, SLC4A1, SNRNP200, SNRPA, SNRPC, SNRPD1, SNRPD2, SNRPD3, SNRPF, SNU13, SNX27, SNX3, SOD2, SPCS3, SPP2, SPTA1, SPTB, SPTBN1, SRSF7, SSB, SSR4, STAT1, STAT3, STRAP, STT3B, SYNCRIP, TARS1, TBL2, TCP1, TECR, TF, TFRC, THBS1, THY1, TLN1, TMSB4X, TOP1, TPM1, TRIM25, TTN, TUBA1C, TUBA4A, TUBB1, TUBB2A, TUBB4A, TUBB8, TWF2, TXNRD1, UBE2I, UBTF, UGDH, UGGT1, UQCRC1, VASP, VAT1, VPS13C, VPS26A, VWF, WDFY1, XRCC5, XRCC6, ZNRD2, ZYX

Column: mmc3.xlsx-MS_table_cohort_1_Munich-Gene_names
Caption: of cohorts and availability of clinical data are shown in Figure S2. Cohort-1 (Munich; **Table S2**)  Table S2. Protein quantification results from the DAC assay for cohort 1 (Munich), related to Figure 3
Genes (722): A2M, AARS1, ABCE1, ABCF1, ACAA2, ACADVL, ACAT1, ACO2, ACOT13, ACOT9, ACSL1, ACTA2, ACTG1, ACTN1, ACTN4, ACTR1A, ACTR2, ACTR3, ADD3, ADH1C, ADH5, AGR2, AGT, AHCY, AHNAK, AHSA1, AHSG, AIFM1, AK1, AKR1B1, ALB, ALDH1B1, ALDH2, ALDH3A1, ALDH6A1, ALDH9A1, ALDOC, AMBP, ANK1, ANXA1, ANXA11, ANXA3, ANXA6, ANXA7, AOC3, AP1B1, AP1G1, AP1M1, AP2A1, AP2A2, AP2M1, AP2S1, AP3B1, APEH, APEX1, APMAP, APOA1, APOA2, APOA4, APOB, APOBEC3C, APOC3, APOE, APOH, APRT, ARF4, ARF5, ARHGAP1, ARHGDIB, ARL1, ARPC1B, ARPC2, ARPC3, ARPC5, ARRB1, ASAH1, ASPN, ATL3, ATP1A1, ATP2A2, ATP5F1C, ATP5MG, ATP5PO, ATP6V0D1, ATP6V1A, ATP6V1B2, B2M, BANF1, BGN, BIN2, BLVRA, BPIFB1, BUB3, C1QA, C1QB, C1QC, C1R, C4B, C5, C7, C8A, C8B, C9, CALD1, CAND1, CANX, CAP1, CAPN1, CAPN2, CAPZA1, CAPZA2, CAPZB, CAT, CAV1, CAVIN1, CAVIN2, CBR1, CBX1, CBX3, CCT3, CCT4, CCT6A, CCT7, CCT8, CD163, CD59, CD5L, CDC37, CES1, CFB, CFHR1, CHCHD3, CHMP2A, CLIC1, CLIC4, CLTC, CLU, CNDP2, CNP, COL14A1, COL1A1, COL1A2, COL3A1, COL4A1, COL4A2, COL6A1, COL6A2, COL6A3, COMT, COPA, COPB1, COPB2, COPE, COPZ1, CORO1A, CORO1B, CORO1C, COTL1, COX7C, COXFA4, CP, CPA3, CPN2, CPNE3, CRIP1, CRIP2, CRP, CRYM, CRYZ, CS, CSRP2, CSTB, CTNNB1, CTSB, CTSG, CTSH, CTSS, CTSZ, CYB5R1, CYB5R3, CYBB, CYFIP1, DARS1, DBN1, DBNL, DCN, DCXR, DDB1, DDOST, DDX1, DDX17, DDX6, DEFA1, DHX15, DHX9, DLAT, DLD, DLST, DNAJA1, DNAJA2, DNAJB1, DNAJB11, DNM2, DNPEP, DPP7, DPYSL2, DPYSL3, DUSP3, DYNC1H1, DYNC1I2, ECH1, ECHS1, EEF1D, EEF1G, EEF2, EFEMP1, EHD1, EHD2, EHD4, EIF2S1, EIF3F, EIF3I, EIF3M, EIF4A1, EIF4A2, EIF6, ELAVL1, EMILIN1, EML2, EML4, ENO1, EPB41, EPB41L2, EPHX1, EPRS1, ERGIC1, ERLIN2, ERP44, ESD, ETFA, F13A1, F2, F5, FABP5, FASN, FBL, FBLN1, FBLN2, FBLN5, FBN1, FBP1, FCGBP, FCGR2C, FCGR3A, FDPS, FERMT3, FGA, FH, FHAD1, FHL1, FLG2, FLII, FLNC, FSCN1, FTH1, G6PD, GAA, GART, GATD3, GBE1, GBP1, GC, GDI1, GDI2, GFPT1, GFUS, GLOD4, GMFG, GMPPA, GMPPB, GNA11, GNB1, GNB2, GNPDA1, GP1BA, GP1BB, GP9, GPD1L, GPI, GPX1, GRB2, GRHPR, GRN, GSN, GSTM3, H1-2, H3-7, H3C1, H3C15, HADH, HADHA, HADHB, HARS1, HBA2, HBB, HBD, HDLBP, HEXB, HINT1, HK1, HLA-A, HNRNPA0, HNRNPH1, HNRNPH2, HNRNPL, HP, HP1BP3, HPR, HPX, HSD17B10, HSD17B11, HSD17B12, HSD17B4, HSDL2, HSP90AB1, HSPA12B, HSPD1, HSPG2, HYOU1, IARS2, IDH2, IDH3A, IFI16, IGK, IGL, ILF2, IMMT, IMPDH2, IQGAP2, ITGA2B, ITGAM, ITGB1, ITGB6, ITIH1, ITIH2, IVD, KANK2, KARS1, KCTD12, KHDRBS1, KLKB1, KNG1, KPNB1, KRT1, KRT10, KRT14, KRT16, KRT17, KRT18, KRT2, KRT5, KRT7, KRT8, KRT9, LAMA5, LAMB2, LAMC1, LAMP1, LASP1, LBP, LDHB, LGALS1, LGALS3BP, LGALS7, LGMN, LIMS1, LMAN1, LMCD1, LMNA, LMNB1, LMOD1, LOC102724971, LPP, LRP1, LTA4H, LTBP1, LUM, MACROH2A1, MACROH2A2, MAOA, MAOB, MAPK1, MDH2, ME1, MFAP4, MGST1, MIF, MMP9, MMRN1, MNDA, MPO, MTCH2, MTHFD1, MVP, MYH10, MYH11, MYH14, MYH9, MYL12A, MYL6, MYL9, MYLK, MYO1B, MYO1C, MYOF, NAGK, NAPSA, NARS1, NEXN, NID1, NIPSNAP2, NNMT, NONO, NPC2, NPM1, NSF, NUCLEOLIN, OGDH, OGN, ORM2, P4HB, PA2G4, PABPC1, PABPC4, PADI4, PAFAH1B1, PALLD, PARP1, PARVA, PARVB, PCBP1, PCNA, PDHB, PDIA5, PDIA6, PDLIM3, PDLIM7, PECAM1, PFKL, PFKM, PFKP, PFN1, PFN2, PGD, PGLS, PGM1, PGM2, PGM5, PHB2, PIGR, PLCG2, PLEC, PLEK, PLG, PLS3, PON1, POSTN, PPA2, PPIL3, PPP2R1A, PRCP, PRDX1, PRDX3, PREP, PRKAG1, PRKAR2A, PRKCSH, PRKDC, PROS1, PRPF19, PRPF8, PRPS1, PSAP, PSMA2, PSMA3, PSMA5, PSMA6, PSMB1, PSMB10, PSMB2, PSMB4, PSMC2, PSMC4, PSMC5, PSMD1, PSMD14, PSMD3, PSMD6, PSME1, PTBP1, PTGES3, PTPN11, PTPN6, PTPRC, PYGB, PYGL, PZP, RAB10, RAB11B, RAB14, RAB1A, RAB1B, RAB21, RAB5C, RAB7A, RAB8A, RAB8B, RAC2, RACK1, RALY, RAN, RAP1B, RARS1, RBBP9, RECQL, RNH1, RNPEP, RO60, RPA1, RPA2, RPA3, RPL10, RPL10A, RPL11, RPL13, RPL14, RPL15, RPL18, RPL18A, RPL19, RPL21, RPL22, RPL23, RPL23A, RPL27, RPL28, RPL29, RPL30, RPL31, RPL32, RPL34, RPL35, RPL35A, RPL37A, RPL4, RPL5, RPL6, RPL7, RPL7A, RPL8, RPL9, RPLP1, RPLP2, RPN1, RPN2, RPS11, RPS12, RPS13, RPS14, RPS16, RPS17, RPS18, RPS20, RPS21, RPS23, RPS24, RPS25, RPS27L, RPS28, RPS3, RPS3A, RPS4X, RPS6, RPS7, RPS8, RPS9, RRAS, RRBP1, RSU1, RTCB, RUVBL1, RUVBL2, S100A10, S100A12, S100A2, S100A4, S100A6, S100A8, S100A9, SAMHD1, SBDS, SEC22B, SEC23A, SEC24C, SEC24D, SERPINA1, SERPINA3, SERPINB6, SERPINB9, SERPINC1, SERPIND1, SERPINF1, SERPINF2, SERPING1, SERPINH1, SF3B3, SFN, SFPQ, SFTPB, SFTPC, SFXN3, SHMT1, SLC25A1, SLC25A11, SLC25A24, SLC25A3, SLC25A4, SLC25A5, SLC25A6, SLC27A3, SLC4A1, SLFN5, SND1, SNRNP200, SNRPD1, SNRPD3, SNU13, SNX2, SNX3, SOD2, SPCS2, SPCS3, SPP2, SPTA1, SPTB, SPTBN1, SRSF7, SSB, SSR4, STAT1, STAT3, STOM, STRAP, STT3B, SUCLG1, SYNCRIP, TAGLN, TAGLN2, TALDO1, TARS1, TBL2, TBXT, TCP1, TECR, TF, TFRC, TGFBI, THBS1, THY1, TLN1, TMED10, TMSB4X, TMT1A, TOP1, TPM1, TRIM21, TRIM25, TTN, TUBA1C, TUBA4A, TUBB1, TUBB2A, TUBB4A, TUBB6, TUBB8, TUFM, TWF1, TWF2, TXN, TXNDC17, TXNRD1, UBE2I, UGDH, UGGT1, UGP2, UQCRC1, UQCRC2, USP14, VAPA, VARS1, VASP, VAT1, VDAC1, VDAC2, VDAC3, VPS13C, VPS26A, VTN, VWF, WARS1, WDR1, WDR77, XPNPEP1, XPO1, XRCC5, XRCC6, YWHAG, YWHAH, YWHAQ, YWHAZ, ZNRD2, ZYX
